Gene lists read by software from the paper's tables and supplementary files (Rummagene). Names were converted to human gene symbols, whatever the organism studied; row order is not kept.

Genes (1129): AARD ABCG1 ABCG4 ACAD11 ACBD5 ACOT9 ACTL9 ADAM22 ADCY10 ADGRG1 ADGRG7 ADGRL1 ADGRL2 ADH1B ADIPOR2 ADISSP ADRA1A ADRB1 AFAP1 AFF2 AFMID AGER AGO3 AGTR1 AHDC1 AHI1 AIFM3 AK8 AKAP3 AKAP5 AKAP6 AKNA ALDH16A1 ALG10 ALG11 ALG12 ALK ALPG AMIGO1 AMIGO2 AMIGO3 AMPH ANGPTL1 ANGPTL7 ANKHD1 ANKMY1 ANXA9 AOAH AOC1 AP1G1 AP4E1 AP4M1 AP5B1 AP5M1 AP5S1 APLNR APOBEC2 APOBEC3A APOBEC3F APOE APOL2 APP AQP8 ARFGEF1 ARFGEF2 ARG1 ARHGAP12 ARNT2 ARSA ASB15 ASCL1 ASIC2 ASIC3 ATL1 ATP2B2 ATP2B4 ATP6V0E1 ATP6V0E2 ATP7A ATXN7 B3GALT5 B3GAT1 B3GNT7 BACE2 BAIAP3 BCAT2 BCDIN3D BCL11A BDKRB1 BDNF BEAN1 BET1L BIN1 BLMH BLOC1S2 BLVRA BMF BOLL BPI BPIFA1 BRD9 BSND BTN2A1 BTN3A2 C11orf16 C18orf32 C1QB C1QTNF6 C1orf116 C1orf122 C1orf94 C6orf15 C6orf47 C6orf62 C6orf89 CA4 CA8 CABP5 CABYR CACNA1A CACNA1S CACNA2D3 CACNB4 CACNG2 CACNG3 CADPS2 CALN1 CAMK1 CAMK2A CAMK2B CAMK2D CAMK2G CAMK2N1 CAMK4 CAPN11 CATSPERH CBARP CBR4 CCDC124 CCDC138 CCDC141 CCDC157 CCDC181 CCDC197 CCDC83 CCIN CCL17 CCNK CCRL2 CD164L2 CD22 CD80 CDC50B CDH10 CDH18 CDH19 CDH7 CDK5RAP1 CDR2L CELA3B CELF1 CELF4 CELF5 CELSR1 CEMP1 CENPI CENPM CENPN CENPO CENPP CENPQ CEP104 CERS4 CERS6 CFAP91 CHAC1 CHAT CHCHD7 CHRM4 CHRM5 CHRNB1 CHST9 CLDN11 CLDN23 CLDN7 CLEC12A CLEC12B CLEC2B CLEC4F CLGN CLIC6 CLMB CLPS CLSTN3 CLYBL CMTR1 CNNM1 CNOT3 CNPY4 CNR1 CNST CNTN2 CNTN4 CNTNAP1 CNTNAP2 CNTNAP3 CNTNAP4 COA1 COA6 COL9A1 COL9A3 COLGALT1 COMP COPRS CORO6 COX6A2 COXFA4L2 COXFA4L3 CPE CPLX1 CPNE6 CPOX CR1L CRB1 CRHR2 CRIP1 CRIPT CRLF3 CRYBB3 CSMD2 CST5 CSTPP1 CTTNBP2 CXCL3 CXCR1 CXCR6 CXorf51A CXorf51B CYP27A1 CYP2C8 CYP39A1 CYP3A5 CYP4A11 CYP51A1 CYTH3 DAGLA DAZ2 DAZ4 DCBLD2 DCSTAMP DCT DEDD DEDD2 DEFA3 DEFB132 DEGS1 DENND10 DGKH DGKZ DHRS7 DHX29 DIO3 DIP2C DKKL1 DLAT DLG2 DLG3 DLG4 DLGAP1 DLGAP2 DLGAP3 DLX2 DLX5 DMPK DMRTB1 DMXL1 DNAJC27 DNAJC5B DND1 DNER DOC2A DPEP2 DRC10 DRD2 DRD5 DSCAML1 DUS1L DYRK3 DZANK1 EAPP EBPL ECSIT EDEM3 EDNRB EEA1 EEF1A2 EEF1AKMT1 EFNB2 EIF2B1 EIF4E EIF4E1B EIF4E3 ELAVL2 ELAVL3 ELAVL4 ELOVL2 ELOVL3 ELOVL6 ELOVL7 ELP5 EMC9 EMG1 EMX2 ENO2 ENTPD8 ENTREP3 EPHA10 EPHA4 EPHA8 EPHB4 ERICH1 ERVFRD-1 ESRP1 ESRP2 EVI2A EVX2 FAM135A FAM163A FAM168A FAM171A2 FAM180B FAM222B FAM81A FAM8A1 FAM9A FAR1 FARSB FASTKD5 FAT4 FCN3 FCSK FDXACB1 FFAR1 FGF13 FIBCD1 FIRRM FITM2 FLRT2 FNDC4 FNDC5 FOLR1 FOXE1 FOXL1 FOXP4 FRMD3 FRMD7 FSHB FUT3 FZD2 FZD4 GABBR2 GABRA1 GABRA3 GABRA4 GABRB2 GABRG2 GAD1 GAD2 GADD45G GAL3ST1 GALE GALR2 GAP43 GAREM2 GCDH GCM2 GCNT1 GCNT2 GCNT3 GCSAM GDNF GGA1 GGA2 GGPS1 GIPC1 GIPC3 GJA3 GJC3 GLA GLIPR1L2 GLIS2 GLRA1 GMDS GNAT3 GNLY GNRHR GOLM2 GOSR1 GPATCH8 GPD2 GPHA2 GPR161 GPR17 GPR26 GPR61 GPR63 GPRC5B GRAMD2B GRIA1 GRIA2 GRIA4 GRID2IP GRIK1 GRIK3 GRIN1 GRIN2A GRIN2C GRIN2D GRIN3A GRIN3B GRINA GRIP1 GRM1 GRM2 GRM3 GRM5 GSDMA GSK3B GSTA2 GSTM5 GSX1 GTF2A1L GUCA1C GYG2 GYS2 HAPSTR1 HAS1 HAS2 HAS3 HBM HCN1 HCN2 HCN4 HCRTR1 HDDC3 HDIP1 HGD HID1 HILPDA HINT2 HK2 HLA-DRB5 HLX HMX3 HNRNPAB HOMER1 HOMER3 HOXC13 HPCAL1 HSCB HSD17B12 HSFY1 HSFY2 HSPA12A HSPA1L HTR1D HTR2A HTR2B HTR2C HTRA4 HYAL3 IDH3B IFIT3 IFIT5 IFITM10 IFNA4 IL12B IL13 IL13RA1 IL17RB IL18 IL1RAPL1 IL20RB IL4 IL9 INA INHBE INTS13 IRX5 ITIH3 ITPKC ITPR1 ITPR2 JAKMIP2 JCHAIN KALRN KATNIP KCNA1 KCNA10 KCNA2 KCNA3 KCNA4 KCNB1 KCNB2 KCNC1 KCNE5 KCNF1 KCNG1 KCNG2 KCNG3 KCNG4 KCNH5 KCNJ12 KCNJ16 KCNJ3 KCNJ4 KCNJ5 KCNJ8 KCNJ9 KCNMB4 KCNQ2 KCNQ3 KCNQ4 KCNQ5 KCNRG KCNS3 KCNV1 KCNV2 KDELR1 KHDRBS2 KIAA0319 KIAA0319L KIF21A KIF24 KIF26B KIRREL1 KIRREL3 KLF17 KLF7 KLHDC7B KLHL24 KNOP1 KRT37 KRTAP19-1 KRTAP19-3 KRTAP19-5 KRTAP8-1 KYAT1 LACC1 LCAT LDB3 LEUTX LGALS9C LGI1 LHFPL3 LILRB3 LMAN2L LMBRD1 LMTK1 LMTK2 LMX1B LONP1 LPIN2 LRIG1 LRP2BP LRRC4B LRRC61 LRRC8A LRRC8B LRRC8C LRRC8D LRRTM2 LRTM1 LTK LY86 LYG1 LYSMD2 M1AP MAG MAGED1 MAGI1 MAGI2 MAGI3 MAJIN MAK16 MAMSTR MAP1A MAP2 MAPK12 MAPK1IP1L MARCHF8 MARCHF9 MASP2 MAST1 MBD6 MBLAC1 MBNL2 MBNL3 MCFD2 MCIDAS MEF2C MEPCE MFAP2 MFAP4 MFAP5 MFSD1 MGAT3 MICU1 MIER2 MIER3 MLC1 MLPH MMP24 MOG MPC1 MRPL17 MRPL53 MRPL54 MRPS33 MS4A12 MS4A7 MT-CO1 MT-ND2 MT-ND5 MT-ND6 MTERF2 MTMR12 MYRIP NAA80 NACA2 NAGPA NANOG NANOGP8 NANOS1 NAP1L5 NAPA NAPB NAT9 NCALD NCAM2 NCAN NDP NDUFB6 NDUFS7 NECAB1 NEFH NEFM NEK5 NELL2 NES NEUROD2 NEUROG2 NFAM1 NFS1 NGFR NIPSNAP1 NKAIN4 NKX1-2 NLGN1 NLGN3 NLGN4X NLRP4 NLRP6 NMBR NMT1 NOAZFP NOC3L NOCT NOL10 NOP14 NOS1 NOS1AP NOTUM NPFFR1 NPL NQO2 NRCAM NRGN NRN1L NRSN2 NRXN1 NRXN2 NRXN3 NSA2 NSG2 NT5DC3 NTF3 NTF4 NTRK1 NTRK2 NTRK3 NTS NTSR1 NUBP1 NUDCD1 NUDT12 NUP35 NUP62CL NUS1 NUTM2B NUTM2F NXPE3 NXPH1 NXPH2 OC90 ODAM OMG OPRD1 OR10G4 OR1D2 OR3A1 OR4F3 OR5AS1 ORM2 OSBPL8 OTP OTX2 OXA1L OXER1 OXNAD1 P2RY13 PABPC5 PAGE1 PARP15 PAX6 PCBP4 PCDH18 PCDH9 PCMTD1 PCNX2 PCYT1A PDCL2 PDE4A PDE4D PDE8A PDXP PDZD4 PDZRN3 PEX5L PGLS PHC3 PHEX PHOSPHO1 PIANP PIGF PIK3IP1 PIKFYVE PIP4K2C PKIG PKLR PLA2G2E PLA2G2F PLCB1 PLCB4 PLEKHG6 PLIN5 PLK2 PLP1 PLXNA4 PLXNC1 PMVK PNMA3 PNPLA3 PON2 POU2AF1 POU5F2 POU6F1 PPBP PPP1R1B PPP1R1C PPP1R3E PPP1R3G PPP1R9A PPP3CA PPP3CB PPT1 PRB2 PRKACB PRKCE PRKCG PRKRA PRPSAP1 PRR13 PRR20A PRR20B PRR20C PRR20D PRR20E PRR30 PRR32 PRR7 PRRT1 PSD PSD3 PSG11 PSG4 PSKH1 PSORS1C1 PSRC1 PTAFR PTGER2 PTK7 PTP4A2 PTPN5 PTPRE PTTG2 PUDP QKI QTRT2 RAB23 RAB5IF RAD54L RAI2 RAPGEF4 RAPGEF5 RASA2 RASGRP3 RBFOX1 RBFOX2 RBM22 RBM24 RBM42 RBM46 RBM47 RBMX2 RBPMS RBPMS2 RDH5 REDIC1 RERE RETREG1 RGS1 RGS8 RHBDL2 RHCG RHOXF1 RHOXF2 RIOX2 RLN3 RMC1 RNASE12 RNASE2 RNF126 RNF138 RNF32 RNF44 ROPN1L ROR2 RPF2 RPH3A RPS6 RPS6KA6 RRP15 RSKR RTL4 RUMY4 RUNDC3A RXFP1 RXYLT1 RYK RYR1 S100A5 S1PR3 S1PR4 SAG SAMD11 SASS6 SCAMP2 SCGB2A2 SCGN SCN1B SCN2A SCN4A SCOC SCRG1 SEC11C SECISBP2 SELENOV SEMA4B SEMA4C SEPTIN10 SERF2 SEZ6L2 SGMS2 SHISA4 SIGIRR SIGMAR1 SIRPB1 SIX1 SIX2 SIX4 SKA1 SKA2 SLAMF8 SLC10A2 SLC10A4 SLC12A9 SLC14A1 SLC14A2 SLC16A2 SLC16A9 SLC19A1 SLC19A2 SLC1A2 SLC22A1 SLC22A14 SLC22A2 SLC25A27 SLC25A36 SLC25A51 SLC26A5 SLC30A4 SLC30A6 SLC34A3 SLC36A1 SLC38A11 SLC38A4 SLC38A6 SLC45A1 SLC48A1 SLC4A10 SLC51A SLC66A2 SLC6A13 SLC6A15 SLC9A7 SMAP1 SMAP2 SMCO1 SMIM5 SMR3A SNAP23 SNAP25 SNAP29 SNRPC SNX19 SNX30 SOBP SORCS1 SORT1 SOX14 SOX15 SOX4 SPARCL1 SPAST SPATA33 SPATA6 SPC25 SPDEF SPDYC SPMIP9 SPNS3 SPRYD7 SPTBN4 SSTR1 SSTR2 ST3GAL1 STC2 STEAP1B STRBP STX16 STX1A STX1B STX2 STX4 STXBP1 STXBP5 STXBP5L STXBP6 SV2B SV2C SYN2 SYN3 SYNCRIP SYNGAP1 SYNGR4 SYT1 SYT13 SYT3 SYT4 SYT5 SYT7 SYT9 SYTL3 SYTL5 TAAR9 TAC3 TAMALIN TANC1 TARBP1 TASP1 TBPL2 TBR1 TBX15 TBX18 TBX3 TBX6 TCIRG1 TEAD3 TEDC1 TEF TEX13B TFF2 TFG TIAL1 TIE1 TIGAR TIGD5 TIMM10 TIMM29 TIMM9 TMBIM1 TMBIM4 TMC4 TMC5 TMC6 TMCO5A TMED8 TMEM101 TMEM106B TMEM134 TMEM182 TMEM183A TMEM205 TMEM39B TMEM45B TMEM50A TMEM91 TMEM92 TMTC3 TMX4 TNFRSF8 TNK1 TNNI3 TOX2 TP53I11 TP53I3 TPPP TPRX1 TRAK2 TREX2 TRH TRPC1 TRPC3 TRPC4 TRPC5 TRPM5 TRPM8 TRPV1 TRPV2 TRPV3 TSPAN12 TSPAN8 TSPOAP1 TSPYL6 TST TTBK1 TTLL6 TXNDC2 UBE3D UBP1 UCN2 UNC13B UNC13D UPK1A UPK1B UPRT UQCC1 UROS USE1 USP12 USP46 VAC14 VAMP2 VAMP8 VARS1 VAT1L VCF1 VENTX VHLL VNN2 VPREB1 VPREB3 VPS37C VWA1 WAC WDR20 WFDC3 WLS WNT2 WNT3A WNT5A WNT7A XK YIF1A YKT6 YME1L1 YTHDF1 ZAR1 ZBED3 ZBED8L ZBTB32 ZC3H10 ZCCHC14 ZCCHC9 ZDHHC22 ZDHHC23 ZDHHC4 ZMAT4 ZNF174 ZNF208 ZNF226 ZNF233 ZNF282 ZNF333 ZNF346 ZNF385C ZNF430 ZNF441 ZNF556 ZNF608 ZNF683 ZNF710 ZNF740 ZNF836 ZNRF3 ZSCAN31 ZSWIM8 ZYX
Column: 41540_2022_243_MOESM4_ESM.xlsx-Sheet1-Unnamed_2; 41540_2022_243_MOESM4_ESM.xlsx-Sheet1-Unnamed_8; 41540_2022_243_MOESM4_ESM.xlsx-Sheet1-Unnamed_15; 41540_2022_243_MOESM4_ESM.xlsx-Sheet1-Unnamed_22; 41540_2022_243_MOESM4_ESM.xlsx-Sheet1-Unnamed_29; and 12 more
Caption: sets of prenatal and postnatal developmental stages. Prenatal stage includes: 0–12 post-conception weeks (pcw), 1**3**  Supplementary Table 3

Genes (1125): AARD ABCG1 ABCG4 ACAD11 ACBD5 ACOT9 ACTL9 ADAM22 ADCY10 ADGRG1 ADGRG7 ADGRL1 ADGRL2 ADH1B ADIPOR2 ADISSP ADRA1A ADRB1 AFAP1 AFF2 AFMID AGER AGO3 AGTR1 AHDC1 AHI1 AIFM3 AK8 AKAP3 AKAP5 AKAP6 AKNA ALDH16A1 ALG10 ALG11 ALG12 ALK ALPG AMIGO1 AMIGO2 AMIGO3 AMPH ANGPTL1 ANGPTL7 ANKHD1 ANKMY1 ANXA9 AOAH AOC1 AP1G1 AP4E1 AP4M1 AP5B1 AP5M1 AP5S1 APLNR APOBEC2 APOBEC3A APOBEC3F APOE APOL2 APP AQP8 ARFGEF1 ARFGEF2 ARG1 ARHGAP12 ARNT2 ARSA ASB15 ASCL1 ASIC2 ASIC3 ATL1 ATP2B2 ATP2B4 ATP6V0E1 ATP6V0E2 ATP7A ATXN7 B3GALT5 B3GAT1 B3GNT7 BACE2 BAIAP3 BCAT2 BCDIN3D BCL11A BDKRB1 BDNF BEAN1 BET1L BIN1 BLMH BLOC1S2 BLVRA BMF BOLL BPI BPIFA1 BRD9 BSND BTN2A1 BTN3A2 C11orf16 C18orf32 C1QB C1QTNF6 C1orf116 C1orf122 C1orf94 C6orf15 C6orf47 C6orf62 C6orf89 CA4 CA8 CABP5 CABYR CACNA1A CACNA1S CACNA2D3 CACNB4 CACNG2 CACNG3 CADPS2 CALN1 CAMK1 CAMK2A CAMK2B CAMK2D CAMK2G CAMK2N1 CAMK4 CAPN11 CATSPERH CBARP CBR4 CCDC124 CCDC138 CCDC141 CCDC157 CCDC181 CCDC197 CCDC83 CCIN CCL17 CCNK CCRL2 CD164L2 CD22 CD80 CDC50B CDH10 CDH18 CDH19 CDH7 CDK5RAP1 CDR2L CELA3B CELF1 CELF4 CELF5 CELSR1 CEMP1 CENPI CENPM CENPN CENPO CENPP CENPQ CEP104 CERS4 CERS6 CFAP91 CHAC1 CHAT CHCHD7 CHRM4 CHRM5 CHRNB1 CHST9 CLDN11 CLDN23 CLDN7 CLEC12A CLEC12B CLEC2B CLEC4F CLGN CLIC6 CLMB CLPS CLSTN3 CLYBL CMTR1 CNNM1 CNOT3 CNPY4 CNR1 CNST CNTN2 CNTN4 CNTNAP1 CNTNAP2 CNTNAP3 CNTNAP4 COA1 COA6 COL9A1 COL9A3 COLGALT1 COMP COPRS CORO6 COX6A2 COXFA4L2 COXFA4L3 CPE CPLX1 CPNE6 CPOX CR1L CRB1 CRHR2 CRIP1 CRIPT CRLF3 CRYBB3 CSMD2 CST5 CSTPP1 CTTNBP2 CXCL3 CXCR1 CXCR6 CXorf51A CXorf51B CYP27A1 CYP2C8 CYP39A1 CYP3A5 CYP4A11 CYP51A1 CYTH3 DAGLA DAZ2 DAZ4 DCBLD2 DCSTAMP DCT DEDD DEDD2 DEFA3 DEFB132 DEGS1 DENND10 DGKH DGKZ DHRS7 DHX29 DIO3 DIP2C DKKL1 DLAT DLG2 DLG3 DLG4 DLGAP1 DLGAP2 DLGAP3 DLX2 DLX5 DMPK DMRTB1 DMXL1 DNAJC27 DNAJC5B DND1 DNER DOC2A DPEP2 DRC10 DRD2 DRD5 DSCAML1 DUS1L DYRK3 DZANK1 EAPP EBPL ECSIT EDEM3 EDNRB EEA1 EEF1A2 EEF1AKMT1 EFNB2 EIF2B1 EIF4E EIF4E1B EIF4E3 ELAVL2 ELAVL3 ELAVL4 ELOVL2 ELOVL3 ELOVL6 ELOVL7 ELP5 EMC9 EMG1 EMX2 ENO2 ENTPD8 ENTREP3 EPHA10 EPHA4 EPHA8 EPHB4 ERICH1 ERVFRD-1 ESRP1 ESRP2 EVI2A EVX2 FAM135A FAM163A FAM168A FAM171A2 FAM180B FAM222B FAM81A FAM8A1 FAM9A FAR1 FARSB FASTKD5 FAT4 FCN3 FCSK FDXACB1 FFAR1 FGF13 FIBCD1 FIRRM FITM2 FLRT2 FNDC4 FNDC5 FOLR1 FOXE1 FOXL1 FOXP4 FRMD3 FRMD7 FSHB FUT3 FZD2 FZD4 GABBR2 GABRA1 GABRA3 GABRA4 GABRB2 GABRG2 GAD1 GAD2 GADD45G GAL3ST1 GALE GALR2 GAP43 GAREM2 GCDH GCM2 GCNT1 GCNT2 GCNT3 GCSAM GDNF GGA1 GGA2 GGPS1 GIPC1 GIPC3 GJA3 GJC3 GLA GLIPR1L2 GLIS2 GLRA1 GMDS GNAT3 GNLY GNRHR GOLM2 GOSR1 GPATCH8 GPD2 GPHA2 GPR161 GPR17 GPR26 GPR61 GPR63 GPRC5B GRAMD2B GRIA1 GRIA2 GRIA4 GRID2IP GRIK1 GRIK3 GRIN1 GRIN2A GRIN2C GRIN2D GRIN3A GRIN3B GRINA GRIP1 GRM1 GRM2 GRM3 GRM5 GSDMA GSK3B GSTA2 GSTM5 GSX1 GTF2A1L GUCA1C GYG2 GYS2 HAPSTR1 HAS1 HAS2 HAS3 HBM HCN1 HCN2 HCN4 HCRTR1 HDDC3 HDIP1 HGD HID1 HILPDA HINT2 HK2 HLA-DRB5 HLX HMX3 HNRNPAB HOMER1 HOMER3 HOXC13 HPCAL1 HSCB HSD17B12 HSFY1 HSFY2 HSPA12A HSPA1L HTR1D HTR2A HTR2B HTR2C HTRA4 HYAL3 IDH3B IFIT3 IFIT5 IFITM10 IFNA4 IL12B IL13 IL13RA1 IL17RB IL18 IL1RAPL1 IL20RB IL4 IL9 INA INHBE INTS13 IRX5 ITIH3 ITPKC ITPR1 ITPR2 JAKMIP2 JCHAIN KALRN KATNIP KCNA1 KCNA10 KCNA2 KCNA3 KCNA4 KCNB1 KCNB2 KCNC1 KCNE5 KCNF1 KCNG1 KCNG2 KCNG3 KCNG4 KCNH5 KCNJ12 KCNJ16 KCNJ3 KCNJ4 KCNJ5 KCNJ8 KCNJ9 KCNMB4 KCNQ2 KCNQ3 KCNQ4 KCNQ5 KCNRG KCNS3 KCNV1 KCNV2 KDELR1 KHDRBS2 KIAA0319 KIAA0319L KIF21A KIF24 KIF26B KIRREL1 KIRREL3 KLF17 KLF7 KLHDC7B KLHL24 KNOP1 KRT37 KRTAP19-1 KRTAP19-3 KRTAP19-5 KRTAP8-1 KYAT1 LACC1 LCAT LDB3 LEUTX LGALS9C LGI1 LHFPL3 LILRB3 LMAN2L LMBRD1 LMTK1 LMTK2 LMX1B LONP1 LPIN2 LRIG1 LRP2BP LRRC4B LRRC61 LRRC8A LRRC8B LRRC8C LRRC8D LRRTM2 LRTM1 LTK LY86 LYG1 LYSMD2 M1AP MAG MAGED1 MAGI1 MAGI2 MAGI3 MAJIN MAK16 MAMSTR MAP1A MAP2 MAPK12 MAPK1IP1L MARCHF8 MARCHF9 MASP2 MAST1 MBD6 MBLAC1 MBNL2 MBNL3 MCFD2 MCIDAS MEF2C MEPCE MFAP2 MFAP4 MFAP5 MFSD1 MGAT3 MICU1 MIER2 MIER3 MLC1 MLPH MMP24 MOG MPC1 MRPL17 MRPL53 MRPL54 MRPS33 MS4A12 MS4A7 MTERF2 MTMR12 MYRIP NAA80 NACA2 NAGPA NANOG NANOGP8 NANOS1 NAP1L5 NAPA NAPB NAT9 NCALD NCAM2 NCAN NDP NDUFB6 NDUFS7 NECAB1 NEFH NEFM NEK5 NELL2 NES NEUROD2 NEUROG2 NFAM1 NFS1 NGFR NIPSNAP1 NKAIN4 NKX1-2 NLGN1 NLGN3 NLGN4X NLRP4 NLRP6 NMBR NMT1 NOAZFP NOC3L NOCT NOL10 NOP14 NOS1 NOS1AP NOTUM NPFFR1 NPL NQO2 NRCAM NRGN NRN1L NRSN2 NRXN1 NRXN2 NRXN3 NSA2 NSG2 NT5DC3 NTF3 NTF4 NTRK1 NTRK2 NTRK3 NTS NTSR1 NUBP1 NUDCD1 NUDT12 NUP35 NUP62CL NUS1 NUTM2B NUTM2F NXPE3 NXPH1 NXPH2 OC90 ODAM OMG OPRD1 OR10G4 OR1D2 OR3A1 OR4F3 OR5AS1 ORM2 OSBPL8 OTP OTX2 OXA1L OXER1 OXNAD1 P2RY13 PABPC5 PAGE1 PARP15 PAX6 PCBP4 PCDH18 PCDH9 PCMTD1 PCNX2 PCYT1A PDCL2 PDE4A PDE4D PDE8A PDXP PDZD4 PDZRN3 PEX5L PGLS PHC3 PHEX PHOSPHO1 PIANP PIGF PIK3IP1 PIKFYVE PIP4K2C PKIG PKLR PLA2G2E PLA2G2F PLCB1 PLCB4 PLEKHG6 PLIN5 PLK2 PLP1 PLXNA4 PLXNC1 PMVK PNMA3 PNPLA3 PON2 POU2AF1 POU5F2 POU6F1 PPBP PPP1R1B PPP1R1C PPP1R3E PPP1R3G PPP1R9A PPP3CA PPP3CB PPT1 PRB2 PRKACB PRKCE PRKCG PRKRA PRPSAP1 PRR13 PRR20A PRR20B PRR20C PRR20D PRR20E PRR30 PRR32 PRR7 PRRT1 PSD PSD3 PSG11 PSG4 PSKH1 PSORS1C1 PSRC1 PTAFR PTGER2 PTK7 PTP4A2 PTPN5 PTPRE PTTG2 PUDP QKI QTRT2 RAB23 RAB5IF RAD54L RAI2 RAPGEF4 RAPGEF5 RASA2 RASGRP3 RBFOX1 RBFOX2 RBM22 RBM24 RBM42 RBM46 RBM47 RBMX2 RBPMS RBPMS2 RDH5 REDIC1 RERE RETREG1 RGS1 RGS8 RHBDL2 RHCG RHOXF1 RHOXF2 RIOX2 RLN3 RMC1 RNASE12 RNASE2 RNF126 RNF138 RNF32 RNF44 ROPN1L ROR2 RPF2 RPH3A RPS6 RPS6KA6 RRP15 RSKR RTL4 RUMY4 RUNDC3A RXFP1 RXYLT1 RYK RYR1 S100A5 S1PR3 S1PR4 SAG SAMD11 SASS6 SCAMP2 SCGB2A2 SCGN SCN1B SCN2A SCN4A SCOC SCRG1 SEC11C SECISBP2 SELENOV SEMA4B SEMA4C SEPTIN10 SERF2 SEZ6L2 SGMS2 SHISA4 SIGIRR SIGMAR1 SIRPB1 SIX1 SIX2 SIX4 SKA1 SKA2 SLAMF8 SLC10A2 SLC10A4 SLC12A9 SLC14A1 SLC14A2 SLC16A2 SLC16A9 SLC19A1 SLC19A2 SLC1A2 SLC22A1 SLC22A14 SLC22A2 SLC25A27 SLC25A36 SLC25A51 SLC26A5 SLC30A4 SLC30A6 SLC34A3 SLC36A1 SLC38A11 SLC38A4 SLC38A6 SLC45A1 SLC48A1 SLC4A10 SLC51A SLC66A2 SLC6A13 SLC6A15 SLC9A7 SMAP1 SMAP2 SMCO1 SMIM5 SMR3A SNAP23 SNAP25 SNAP29 SNRPC SNX19 SNX30 SOBP SORCS1 SORT1 SOX14 SOX15 SOX4 SPARCL1 SPAST SPATA33 SPATA6 SPC25 SPDEF SPDYC SPMIP9 SPNS3 SPRYD7 SPTBN4 SSTR1 SSTR2 ST3GAL1 STC2 STEAP1B STRBP STX16 STX1A STX1B STX2 STX4 STXBP1 STXBP5 STXBP5L STXBP6 SV2B SV2C SYN2 SYN3 SYNCRIP SYNGAP1 SYNGR4 SYT1 SYT13 SYT3 SYT4 SYT5 SYT7 SYT9 SYTL3 SYTL5 TAAR9 TAC3 TAMALIN TANC1 TARBP1 TASP1 TBPL2 TBR1 TBX15 TBX18 TBX3 TBX6 TCIRG1 TEAD3 TEDC1 TEF TEX13B TFF2 TFG TIAL1 TIE1 TIGAR TIGD5 TIMM10 TIMM29 TIMM9 TMBIM1 TMBIM4 TMC4 TMC5 TMC6 TMCO5A TMED8 TMEM101 TMEM106B TMEM134 TMEM182 TMEM183A TMEM205 TMEM39B TMEM45B TMEM50A TMEM91 TMEM92 TMTC3 TMX4 TNFRSF8 TNK1 TNNI3 TOX2 TP53I11 TP53I3 TPPP TPRX1 TRAK2 TREX2 TRH TRPC1 TRPC3 TRPC4 TRPC5 TRPM5 TRPM8 TRPV1 TRPV2 TRPV3 TSPAN12 TSPAN8 TSPOAP1 TSPYL6 TST TTBK1 TTLL6 TXNDC2 UBE3D UBP1 UCN2 UNC13B UNC13D UPK1A UPK1B UPRT UQCC1 UROS USE1 USP12 USP46 VAC14 VAMP2 VAMP8 VARS1 VAT1L VCF1 VENTX VHLL VNN2 VPREB1 VPREB3 VPS37C VWA1 WAC WDR20 WFDC3 WLS WNT2 WNT3A WNT5A WNT7A XK YIF1A YKT6 YME1L1 YTHDF1 ZAR1 ZBED3 ZBED8L ZBTB32 ZC3H10 ZCCHC14 ZCCHC9 ZDHHC22 ZDHHC23 ZDHHC4 ZMAT4 ZNF174 ZNF208 ZNF226 ZNF233 ZNF282 ZNF333 ZNF346 ZNF385C ZNF430 ZNF441 ZNF556 ZNF608 ZNF683 ZNF710 ZNF740 ZNF836 ZNRF3 ZSCAN31 ZSWIM8 ZYX
Column: 41540_2022_243_MOESM5_ESM.xlsx-Sheet1-ID
Caption: Next, we checked all of the MAPSD brain-specific high intensity signal genes (Supplementary Table **4**)  Supplementary Table 4

Genes (20): ADGRL2 ASIC2 CAMK2N1 CPE ELAVL4 EMX2 FRMD3 GABRG2 GPATCH8 GRIA4 GRIK1 GRM3 KCNH5 KCNJ3 MAGI1 MAGI2 SMAP2 STXBP6 UNC13B ZNF208
Column: 41540_2022_243_MOESM6_ESM.xlsx-Sheet1-MAPSD_New_genes; 41540_2022_243_MOESM6_ESM.xlsx-Sheet1-Gene_name
Caption: to be DE across unique cell-types between ASD and normal brain tissues (Supplementary Table **5**)  Supplementary Table 5

Genes (14): ADGRL2 ASIC2 CPE ELAVL4 EMX2 GABRG2 GPATCH8 GRIA4 GRIK1 GRM3 KCNH5 KCNJ3 MAGI2 UNC13B
Column: 41540_2022_Article_243.nxml--Candidate_gene
Caption: to phenotypic traits that are relevant to ASD. We limited our list to the 2**1**  Neurological phenotypes of the identified risk genes in mouse modelsBehavioral/NeurologicalELAVL4EMX2MAGI2GRIA4UNC13BCPEGABRG2GRIK1GRM3ADGRL2GPATCH8KCNJ3ASIC2KCNH5

Paper: PMC9448731 (part 2 of 2)
